Paper: PMC4013829
Gene lists read by software from the paper's tables and supplementary files (Rummagene). Names were converted to human gene symbols, whatever the organism studied; row order is not kept.

Column: v1.xml-Table_3-Gene
Genes (10): COL3A1, COL4A2, F5, GRIA1, LAMB1, MMP9, SLC14A1, TGFBI, TKTL1, TOP2A
